Gene lists read by software from the paper's tables and supplementary files (Rummagene). Names were converted to human gene symbols, whatever the organism studied; row order is not kept.

Genes (9): CDKAL1 DPP4 GLP1R IL6 KCNJ11 KCNQ1 PNPLA3 PRKD1 TCF7L2
Column: 125_2021_Article_5402.nxml--Gene
Caption: pharmacogenetic studies was conducted independently by the two authors from database inception up to **1**  Genotypes associated with response to treatment of type 2 diabetes with DPP-4iGLP1RKCNQ1KCNJ11CTRB1/CTRB2PRKD1CDKAL1IL-6TCF7L2DPP4PNPLA3

Paper: PMC8099830
